Source: Rummagene, which extracts columns of genes from supplementary tables. Genes are given as human symbols even where the study used another organism, and not in the table's order.

Genes (11): CASP4, CASP8, FNTA, GADD45B, LITAF, NFKBIZ, SMNDC1, TNF, TNFAIP6, TNFRSF10C, TNFRSF1A
Column: ijms-18-00111.nxml--Gene_Symbol
Caption: involved in the positive regulation of apoptosis were also down-regulated in GH deficiency state (**Table 5**)  The list of pro-apoptotic genes with the largest change of expression (at least 2 folds) in CD34+ cells from untreated GHD patients prior to GH-TS compared to their controlsFNTANFKBIZGADD45BTNFTNFRSF10CTNFRSF1ALITAFCASP4CASP8TNFAIP6SMNDC1

Paper: PMC5297745
